Paper: PMC11387490
Source: Rummagene, which extracts columns of genes from supplementary tables. Genes are given as human symbols even where the study used another organism, and not in the table's order.

Column: 44319_2024_195_MOESM1_ESM.docx-0-GENES
Genes (28): STX1A SNAP25 STX16 SYT14 STX19 SYT4 ANXA7 VAMP8 STX8 ANXA2 AP4B1 ANXA11 HPS3 STX11 AP3D1 SYT12 SMPD1 SNAP29 STXBP1 CHMP2A VAMP3 STXBP4 SYT10 CAPN1 UBAP1 AP3M2 STX4 AP3S2

Column: 44319_2024_195_MOESM1_ESM.docx-0-GENES_1
Genes (27): RAB4A EXOC7 SEC23A RAB29 VPS13B RGS6 CLTB RAB11A PREB RAB27B RAB2A RABL3 EXOC1 IQSEC1 RAB7B RAB6C LMAN1 SEC24B AGFG1 RAB40B RAB27A DNM2 CLTA SAR1B GBF1 RAB7A AP2S1

Column: 44319_2024_195_MOESM3_ESM.xlsx-Data_Set_1-Gene_Symbol
Genes (239): AP1S2 ANXA3 SYT4 SYT7 SYT15 ANXA1 PREB RAB27A RAB9B EXOC1 STX17 HPS4 RABL3 STX6 RAB3A RAB7A ESYT3 HPS5 AP3M2 COPB2 RAB42 HUWE1 RAB1A PTGES2 SYT9 RAB40AL CAV1 LYST RAB40A UBAP1 DNM2 VPS25 RAB38 STXBP5 SYT12 CHMP5 CAV2 CLTC RAB9A SYT17 RAB14 ANXA2 AP4E1 SEC23A IQSEC1 EXOC7 VAMP2 DNM3 VPS33B RAB25 STXBP3 RAB6D SAR1B DNM1 RACGAP1 SYT16 STXBP1 STX16 RAB33A CDKN2A RAB5B COPG1 VAMP4 STX3 SYT6 STX11 RAB11A ANXA4 EXOC2 HPS1 PDCD6IP CAPN2 LMAN1 RAB30 RAB40C SEC31A RGS6 RAB41 SNAP29 SYT8 STX1B SYT1 RAB15 RAB11B AP1S1 RAB6A RAB19 RAB5A IST1 RAB5C CASP4 RAB6C AP3B2 SAR1A CHMP6 RAB28 STAMBP RAB3D ENG AP3S1 EXOC6 AP3S2 RAB36 RAB17 TSNARE1 RASA1 USP8 SYT5 ITGA3 RAB18 VTA1 VTI1B VPS28 RAB12 SYT2 CLTA COPE STX19 SYNRG CAPN1 CAPN3 ARF1 AP1B1 STX1A FLOT2 RAB32 AP2M1 RAB27B RAB22A RAB2B RAB4B GBF1 RABL2A CAV3 ARHGAP33 SNF8 FLOT1 TBC1D15 RAB8A RAB4A RAB37 STX8 STXBP4 AP2A1 VAMP8 HPS3 COPB1 VAMP7 CHMP1A SYT10 RAB31 STX18 SEC24B SNAP23 SMPD1 RAB40B CLTB RAB10 RAB35 VAPB RAB20 VPS13B RAB24 HPS6 RAB44 AP3D1 AP1AR STX10 AP1G2 RAB43 STX5 RABL2B RAB7B RAB23 TBK1 VAMP1 AP1G1 VAMP3 CASP5 ESYT2 COPZ1 HSPA8 RALB ABI1 ANXA6 AP1S3 STX4 RAB39B STX2 RAB2A CHMP4A AP1M2 RAB1B COPA COPZ2 SYT11 ANXA11 COPG2 AP4M1 PLIN3 VPS4A STX12 STAM RAB39A AP2B1 SYT3 CASP1 AP3M1 RAB3C TSG101 AP2S1 STX7 SYT14 HGS ANXA7 AP4S1 RAB13 AP2A2 RAB33B ANXA5 STXBP2 RAB3B RAB26 RAB8B CHMP2A RAB6B SNAP25 ARHGAP10 ARHGAP32 RAB29 AP1M1 AP4B1 VPS36 AP3B1 DTNBP1 RAB21 RAB34 SYT13 STXBP6

Column: 44319_2024_195_MOESM4_ESM.xlsx-Data_Set_2-Gene_name
Genes (235): ANXA3 AP2B1 SEC31A CAV2 IQSEC1 CHMP5 VAMP3 SYT12 TBK1 RAB3B CLTC RAB6D RAB43 SYNRG RAB11A RAB20 RAB17 AP1S1 STX4 SAR1B ARHGAP32 PDCD6IP VAPB FLOT1 SAR1A AP3M2 STAMBP STX10 AP2A2 SYT1 CASP4 VAMP1 AP3M1 SYT5 HPS4 STAM SNAP25 AP3S2 GBF1 COPB1 RAB34 COPE RAB31 STX17 AP2M1 AP3S1 VPS36 RAB33B EXOC1 DNM2 COPG1 SYT16 RAB9B TSG101 SNF8 RAB36 RAB5A SYT17 ANXA7 RAB8A RAB7A RAB39B EXOC2 RAB22A STXBP6 AP1B1 STX1A RAB4A VAMP2 SYT2 AP2A1 RAB26 AP4B1 SYT11 RAB14 RAB3A TSNARE1 ANXA1 RAB42 AP1G1 AP4M1 RAB2A AP1AR CDKN2A PTGES2 ANXA5 HPS5 STX3 VPS28 SYT4 CLTA RAB40C CAV1 HPS1 ANXA6 AP1S2 HPS3 PLIN3 CHMP1A USP8 HUWE1 PREB SNAP29 AP3B2 RAB38 STX5 VAMP8 RAB19 RAB2B RAB12 STX19 RAB18 RAB7B SYT14 SEC24B RAB6C ITGA3 RAB35 RAB28 IST1 LYST AP1S3 RALB VPS13B RABL3 SNAP23 STXBP3 RGS6 RAB10 SYT3 UBAP1 STX2 COPA SYT10 VPS25 STXBP1 SYT8 RAB30 AP2S1 COPG2 RAB27B SYT9 RAB3C CLTB STX1B SYT6 RAB41 STX11 RAB44 RAB32 RAB40B CHMP6 ARHGAP10 STXBP4 RAB5B STX6 RABL2A AP1G2 TBC1D15 RAB1B CAPN3 RAB15 RAB13 RAB5C SYT7 RACGAP1 ARHGAP33 RAB40AL CAV3 CHMP4A RAB25 RAB6B AP1M1 STX16 STX18 STX8 RAB40A DNM3 RASA1 COPZ2 RAB24 RAB21 HGS HSPA8 RAB1A RAB27A DNM1 RAB4B AP1M2 RABL2B ANXA2 VAMP7 ARF1 RABL6 AP4S1 CAPN2 RAB6A ENG STXBP5 COPZ1 VTI1B RAB39A CASP1 LMAN1 AP3D1 STXBP2 SMPD1 ESYT2 FLOT2 HPS6 VTA1 SYT15 AP4E1 EXOC7 RAB23 CAPN1 CHMP2A RAB37 RAB8B CASP5 RAB9A SEC23A DTNBP1 RAB11B VPS4A ANXA4 EXOC6 STX7 RAB3D ESYT3 SYT13 ANXA11 COPB2 ABI1 RAB29
